Gene lists read by software from the paper's tables and supplementary files (Rummagene). Names were converted to human gene symbols, whatever the organism studied; row order is not kept.

Genes (75): ADAR, CNTFR, CREB1, CREB3, CRLF2, CSF2RA, CSF3R, CXCL10, EBI3, F3, IFI27, IFI30, IFI35, IFI44, IFIH1, IFIT1, IFIT2, IFIT3, IFITM1, IFITM2, IFNAR1, IFNAR2, IFNB1, IFNE, IFNG, IFNGR1, IFNGR2, IFRD1, IFRD2, IL10RA, IL10RB, IL12A, IL12B, IL13RA1, IL15, IL20RB, IL21R, IL22RA2, IL2RB, IL2RG, IL31RA, IL3RA, IL5RA, IL6, IL7R, IL9R, IRF1, IRF2, IRF2BP1, IRF2BP2, IRF3, IRF4, IRF5, IRF6, IRF7, IRF8, IRF9, ISG15, JAK1, JAK2, LEPR, MX1, PIAS1, PIK3CA, PRKCD, PSME1, SOCS1, SOCS3, SP110, STAT1, STAT2, STAT3, STAT4, TBX21, TYK2
Column: 41467_2023_36881_MOESM6_ESM.xlsx-Fig_6b-Fig_6b

Genes (16): APOE, CALD1, CCL4, CCL5, CP, CTLA4, FOXP3, GRN, GZMB, GZMK, HILPDA, IL2RA, MGST1, MS4A6A, PRF1, TBC1D4
Column: 41467_2023_36881_MOESM6_ESM.xlsx-Fig_S7f-Fig_S7f; 41467_2023_36881_MOESM6_ESM.xlsx-Fig_S7f-Unnamed_6

Paper: PMC9984496
